Paper: PMC7008710
Gene lists read by software from the paper's tables and supplementary files (Rummagene). Names were converted to human gene symbols, whatever the organism studied; row order is not kept.

Column: fimmu-11-00036.nxml--HDAC_enzyme
Caption: are considered molecular switches regulating a plethora of processes including balancing pro-vs. anti-inflammatory responses (**Table 1**)  Regulation of cytokine/chemokine expression by HDACs in phagocytesHDAC1HDAC2HDAC3HDAC4HDAC5HDAC6HDAC7HDAC8HDAC9HDAC10HDAC11
Genes (11): HDAC2, HDAC4, HDAC10, HDAC9, HDAC5, HDAC1, HDAC3, HDAC6, HDAC7, HDAC11, HDAC8
